Source: Rummagene, which extracts columns of genes from supplementary tables. Genes are given as human symbols even where the study used another organism, and not in the table's order.

Genes (141): AAK1, ACTC1, ACTN2, ADH1C, ADPRS, AGK, AHCYL1, ANK3, AP3S2, APEX1, APMAP, APOBEC2, APPL1, APRT, ARL2, ASPH, ATL2, ATP1A1, ATP1A2, ATP6V1B2, BICD2, CALU, CD300LG, CLU, COPA, COPS5, COX7A2L, CPQ, CSDE1, CUL1, DCTN3, DDX1, DDX21, DDX3X, DIP2C, DNAJA2, DNAJC15, DSG2, EHBP1, EHD3, EIF3A, EIF3C, EIF3K, EIF3L, EIF4A2, ELAVL1, EMC7, F13A1, FN3KRP, FXR1, FYCO1, GMPPA, GNB2, GNPDA2, GPHN, GPM6A, GPT2, HCCS, HDLBP, HK1, HSD17B4, ILF3, ITSN1, KIF13A, L3HYPDH, LAMB2, LSM7, MAP2K3, MATR3, MB, MGST1, MRPS28, MTA2, MTIF2, MTUS2, MTX1, MUL1, MYBPC3, MYL7, MYPN, NAA15, NAPRT, NDEL1, NDUFAF3, NECTIN2, NEK9, NONO, NOS3, NUDT21, OGT, PDE2A, PFN2, PI4KA, PIR, PITPNB, PLIN2, PNKP, PPIP5K2, PPME1, PPP2R2A, PPT1, PSMC3, PSMC4, PSMC6, PSMD2, RAB11B, RAB14, RBMS3, RCN2, RNF214, RTN4, RTRAF, RUVBL1, SACM1L, SEC22B, SEPTIN8, SERPINH1, SFPQ, SMC1A, SNRPF, SORD, SPAG9, SSR1, STXBP3, TFG, TGFBI, THBD, TMOD1, TNNI3, TNNT2, TNXB, TTC38, UFD1, UGDH, UQCR11, USP8, UTRN, VPS13A, VPS26A, VTN, XDH
Column: JAH3-11-e021814-s004.xlsx-Cardio-relevant_molecules-Unnamed_1
Caption: Click here for additional data file

Paper: PMC9075430
